Paper: PMC8248551
Source: Rummagene, which extracts columns of genes from supplementary tables. Genes are given as human symbols even where the study used another organism, and not in the table's order.

Column: Table_2.docx-0-Supplementary_Table_2_The_top_20_Gene_significance_for_CD8_T_Cells_related_genes_in_TCGA
Caption: 20 CD8+ T cells-related genes in the yellow module of TCGA-SKCM is shown in **Supplementary Table 2**  Click here for additional data file
Genes (21): CALHM6, CCL4, CCL4L2, CCL5, CD8A, CD8B, GCH1, GZMA, GZMH, ID1, IL2RB, IRF1, LAG3, NKG7, PDCD1, PRF1, PSMB10, PSMB9, PSME2, TAP1, UBE2L6

Column: Table_4.xlsx-Sheet1-id
Caption: T cell response and immune response. The genes in the groups were uploaded in **Supplementary Table 4**  Click here for additional data file
Genes (94): AIF1, ARHGAP15, C1QA, C1QB, CCL5, CCR1, CCR2, CCR7, CD163, CD2, CD247, CD27, CD3D, CD48, CD53, CD74, CD86, CORO1A, CSF2RB, CTSS, CXCL10, CXCL11, CXCL9, DOCK2, EVI2B, FCER1G, FGL2, GBP1, GIMAP4, GIMAP5, GMFG, GZMA, GZMK, HCK, HCLS1, IDO1, IFI27, IFI30, IFI44, IFI44L, IFI6, IFIH1, IFIT1, IFIT3, IGLL1, IL10RA, IL2RG, IL7R, INPP5D, IRF1, IRF8, ISG15, ITGB2, ITK, KLRK1, LAIR1, LAPTM5, LCK, LCP2, LPXN, LST1, LTB, MNDA, MS4A4A, MS4A6A, MX1, NCF2, NCKAP1L, OAS1, OAS2, OAS3, PIK3CD, PLAC8, PRKCB, PSMB9, PTPRC, RAC2, RNASE6, RSAD2, SAMSN1, SASH3, SELL, SELPLG, SH2D1A, SLA, SLAMF1, SLC7A7, SLCO2B1, STAT1, STAT4, TAP1, TFEC, TRA, TYROBP

Column: Table_3.docx-0-Supplementary_Table_3_The_top_20_Gene_significance_for_CD8_T_Cells_related_genes_in_GSE65904
Caption: 20 CD8+ T cells-related genes in the green-yellow module of GSE65904 is shown in **Supplementary Table 3**  Click here for additional data file
Genes (21): CCL5, CD2, CST7, EOMES, GBP1, GBP5, GZMA, GZMH, GZMK, HLA-DPA1, HLA-DQA1, ID1, IFNG, IL2RB, IRF1, LAG3, NKG7, PRF1, PSMB10, PYHIN1, SH2D1A

Column: fimmu-12-622563.nxml--id
Caption: to the high expression group ( Figure 6C ). The P-values are displayed in **Table 2**  The results of GSEA analysisNOM-pCCL5GBP5GZMAGZMHIRF1LAG3NKG7PRF1PSMB10
Genes (22): ANKRD22, CCL5, CXCL9, FBXO6, GBP1, GBP2, GBP4, GBP5, GZMA, GZMH, HLA-B, HLA-E, IRF1, LAG3, NKG7, PLAAT4, PRF1, PSMB10, PSME2, STAT1, TAP1, VAMP5

Column: fimmu-12-622563.nxml--ID
Caption: to the high expression group ( Figure 6C ). The P-values are displayed in **Table 2**  The results of GSEA analysisNOM-pCCL5GBP5GZMAGZMHIRF1LAG3NKG7PRF1PSMB10
Genes (9): CCL5, GBP5, GZMA, GZMH, IRF1, LAG3, NKG7, PRF1, PSMB10
